Paper: PMC9191882
Source: Rummagene, which extracts columns of genes from supplementary tables. Genes are given as human symbols even where the study used another organism, and not in the table's order.

Column: 12186_2022_Article_9292.nxml--Unnamed_0
Caption: sample’s normality and detect outliers. Descriptive statistics and correlation matrix are shown in Table **3**  Correlation Matrix Among the MTT FactorsF1F2F3F4F5F6F7F8F9F10F11F12F13F14Transfer
Genes (10): F10 F2 F5 F12 F11 ATP5PF F8 F7 F9 F3
